Source: Rummagene, which extracts columns of genes from supplementary tables. Genes are given as human symbols even where the study used another organism, and not in the table's order.

Genes (7): F2, ATP5PF, F5, F3, F8, F7, F9
Column: 41598_2024_Article_78039.nxml-Table_1-Aptamer_number

Paper: PMC11530680
